Paper: PMC7048821
Gene lists read by software from the paper's tables and supplementary files (Rummagene). Names were converted to human gene symbols, whatever the organism studied; row order is not kept.

Column: 41598_2020_Article_60616.nxml--Gene; 41598_2020_60616_MOESM1_ESM.docx-2-Gene
Caption: We next identified cancer-specific gene signatures. Among 55**1**  Differentially expressed genes in prostate cancer urine samplesLMO7LRMPMALAT1MCL1MDM2MYD88NCSTNNDE1NIPBLNOTCH1NT5C2NUP98PER1PICALMPLCG2PRDM1PRSS8PTK2BRAF1RCOR1RNF213SH3BP1SMAD3STRNTMEM127TMPRSS2TNFAIP3TOP1TPM4TYK2VHLWDFY3WDR1WSB1XIAPZNF217
Genes (37): ACE ATF1 BRD3 CCNB1IP1 CDC14A CDK8 ELK4 EPCAM FH GMPS GNAS GOT1 GRHPR HDAC6 HSP90AB1 LRPPRC MSH3 NACA NPM1 PFDN5 PHB1 PHF6 PIK3R1 PTK2 PTPN2 RPL22 RPS11 SDHC SDHD SMAD4 SMARCB1 TCEA1 TERF2 TFG TMEM230 ZMYND11 ZNF585B

Column: 41598_2020_Article_60616.nxml--Gene_1
Genes (37): ACSL3 ADM BAZ2A BCL10 BIRC3 BRWD3 CDKL5 CDKN1B CHIC2 CIC CREBBP DDB2 DOT1L ELF4 EP300 EPHA2 ERBB3 ERCC5 ETV6 FLCN FOSB GIT2 GNAQ H2BC17 HDAC4 HIPK1 ICAM1 IGF1R IRF1 JAK2 KDM5A KDM5C KIAA0232 KMT2B KMT2C KMT2D LAMP2

Column: 41598_2020_Article_60616.nxml--Gene_2
Genes (35): IRAG2 LMO7 MCL1 MDM2 MYD88 NCSTN NDE1 NIPBL NOTCH1 NT5C2 NUP98 PER1 PICALM PLCG2 PRDM1 PRSS8 PTK2B RAF1 RCOR1 RNF213 SH3BP1 SMAD3 STRN TMEM127 TMPRSS2 TNFAIP3 TOP1 TPM4 TYK2 VHL WDFY3 WDR1 WSB1 XIAP ZNF217
